Paper: PMC9550894
Source: Rummagene, which extracts columns of genes from supplementary tables. Genes are given as human symbols even where the study used another organism, and not in the table's order.

Column: fncel-16-961131.nxml--Unnamed_0
Caption: = 2.26E-03, Basic FGF (p = 1.90E-12), and MIP-1α (p = 1.01E-2) were observed (**Table 2**)  Alterations in plasma cytokine levels in patients undergoing METH withdrawalIL-1rαIL-1βIL-2IL-4IL-6IL-7IL-8IL-9IL-10IL-12P70IL-15IL-17ABasic FGFG-CSFEotaxinMIP-1αMIP-1βIP-10TNFαVEGFRANTESMCP-1
Genes (12): CCL5 CXCL10 IL15 IL2 IL17A IL10 IL9 IL6 IL4 CCL2 VEGFA IL7

Column: Table_4.XLSX-HC_vs_AW-Unnamed_2
Caption: in total were obtained removing duplicates which consisted of 22 miRNAs and 38 mRNAs (**Supplementary Table S4**)  Networks of miRNA-mRNA target pairs at the AW and the PW stage  Click here for additional data file
Genes (38): GRAP2 NET1 ARHGAP21 SMIM24 MEIS1 TMEM115 TSC22D1 MED12L PDE5A MT-CO3 ARHGAP32 CDC14B ADK ARHGAP6 SELP DAAM1 NF1 CAVIN2 JAM3 LTBP1 PTPRJ LARP4B CTNND1 PF4 EHD3 TUBB1 TIMP1 ASB8 MAX PTGS1 PDLIM1 SRGAP2C OPHN1 GNG11 SOCS4 ELOVL7 RAB27B DNM3

Column: Table_4.XLSX-HC_vs_PW-Unnamed_2
Genes (50): SRRT JADE2 GSDMD VTA1 CMIP ATP5F1E AIDA SWT1 ARHGAP45 FOXO3 PACS1 COX20 CRACD IKZF3 ZC3H7B CS TENT5C NXT2 MTUS1 PLEC RPL7L1 FLII FLNA EIF1B ANXA1 DNTTIP2 ZNF267 HBD CLC SIAH2 GMIP MYO9B ZNF337 RARA ANXA11 KHSRP MYH9 ACTN4 ZNF277 SIPA1L1 LRRC8A IFIT2 RBM38 MSN BNIP3L RCC2 HIF1AN ZBTB18 TNFRSF13B ZFP36L2

Column: Table_1.XLSX-1_mRNA-HC_vs_AW_PW-Supplementary_Table_S1_1_DE_mRNAs_between_HC_and_MA_groups_AW_PW
Caption: education level were well balanced between the two groups of MUDs and the HCs (**Supplementary Table S1**)  DE mRNAs and lncRNAs between HC and MA groups (AW, PW)  Click here for additional data file
Genes (225): ZNF891 CD3D PLAAT1 CTTN VTA1 FRY BCR TRPM6 SYT17 SH3BGRL2 IFIT1B RASA4 VEZF1 SRP9 PSMD10 EMC10 MTMR3 LARP4B ZNF3 ANO6 CXCL5 KEAP1 MAX CRACD FANCA SLC35E1 TRIM8 ZMIZ2 NSMCE4A CHD4 ARAP3 UBLCP1 ANPEP MAN1A1 TUBB1 OR3A3 EFEMP2 GTF2H2C SOX18 OSBP KICS2 CYRIA TRAK2 TLR9 NTAQ1 USP22 GZMH KDELR1 TNFRSF13B SFR1 KLRK1 RASSF5 PLAGL2 ODF2L ZFP64 PPM1F ASAH2 CMTR2 IFT25 COPS9 PRRC2A COPS5 AKAP12 MEFV KHSRP TFRC MAML1 MYL9 STX11 THEMIS RCOR1 PRICKLE1 ZNF721 MYH9 MED12L COX20 HMOX1 PRR14L KANSL1 MRTFA GLO1 ARHGAP27 ERGIC1 SIPA1L3 KDM6B RANBP6 AMPD2 CMPK2 ZNF385A JMJD6 RBX1 TRANK1 APOL1 CENPE SCIMP SMIM24 ERMAP CDC14B CMIP GIT1 RARA RUFY1 PRKACB BRCC3 P2RY8 NLRC4 SPX ERICH6B ADIRF STOM ZFAND3 OTUD7B PNPLA8 CTNND1 GNG11 ELOVL7 SKI DHRS7 MLLT1 ARHGAP31 PPBP CTSA HAUS6 PROS1 NRGN KMT2D CDC42EP1 DAAM1 ABCB10 PRKAR2B MAGEE1 F13A1 RHD KATNIP SMYD2 LGALSL RIN3 EGLN2 PYHIN1 RHAG STAU1 ZNF146 LIMS2 NSD1 MYO1C GASK1B PLAAT3 ITIH5 UBE2C JPT2 SETSIP ITPR1 NDRG2 CCNC TMCC2 ACTN1 RSU1 MADD CREM ZBTB38 TNP2 SOX5 SLC2A1 ZBTB16 IL10RA PF4 CREB5 PRPF8 PHF6 NFIC IKZF3 UBN1 H6PD AIMP1 FBXO21 PCSK6 HOXA10 POLR2J2 PLEC RCOR3 NRIP1 HENMT1 PLVAP HOPX PRAM1 MARCHF2 SLC44A2 ZMIZ1 DYSF TAF9 ZNF318 TBC1D14 PHOSPHO1 PYGB MPIG6B MLH3 FHDC1 SPARCL1 ITGB3 TBX19 SMARCA4 PTPN23 RASA4B ASF1A MZT1 SYCP2 SFSWAP SHE MAP7D1 MRPL32 CASK TCF7 RPL9 SIPA1L1 GNL3L CLU ZNF706 APAF1 HNRNPA1L2 TCHH NDST1 KMT2B EHD3 PTGS1 PACSIN2

Column: Table_1.XLSX-1_mRNA-HC_vs_AW_PW-Unnamed_1
Caption: education level were well balanced between the two groups of MUDs and the HCs (**Supplementary Table S1**)  DE mRNAs and lncRNAs between HC and MA groups (AW, PW)  Click here for additional data file
Genes (229): TFRC MYH9 SYCP2 SOX18 NDST1 PRRC2A MLLT1 PLAAT3 TNFRSF13B PACSIN2 IFT25 SLC2A1 ABCB10 RCOR3 NFIC KDM6B PRKAR2B CMTR2 RASA4B UBN1 MRPL32 MPIG6B THEMIS MLH3 SPX DHRS7 ERGIC1 PRR14L HNRNPA1L2 EHD3 ITGB3 NSMCE4A MAP7D1 LGALSL KHSRP AIMP1 TUBB1 TBX19 RPL9 BRCC3 NDRG2 NLRC4 ZNF3 TRIM8 PF4 TAF9 COPS5 ZFP64 ITIH5 CTSA TCF7 ZNF721 APAF1 UBLCP1 KLRK1 IFIT1B LIMS2 SCIMP ZNF706 RANBP6 PROS1 SFR1 SMIM24 SFSWAP RASA4 RASSF5 APOL1 MT-CYB NRGN PHF6 UBE2C CENPE CDC42EP1 PSMD10 PRKACB BCR AMPD2 CREB5 RUFY1 ZBTB16 RSU1 KEAP1 HENMT1 ELOVL7 TRANK1 LARP4B SOX5 CRACD CREM PLAGL2 CDC14B RIN3 PLAAT1 KDELR1 HMOX1 GLO1 JMJD6 ZNF318 DAAM1 TRAK2 P2RY8 MEFV RARA EGLN2 ARHGAP31 VTA1 MT-CO3 PYHIN1 COPS9 H6PD MARCHF2 ZNF385A TBC1D14 GNL3L HOXA10 TNP2 TCHH ERMAP GNG11 PRAM1 JPT2 MED12L OSBP SH3BGRL2 CD3D PRICKLE1 ODF2L TRPM6 RCOR1 SHE FHDC1 SKI MT-CO2 RHAG PPBP PTGS1 FBXO21 CMPK2 GASK1B CTNND1 PYGB COX20 SRP9 ADIRF KICS2 MRTFA EMC10 GIT1 KMT2B ZMIZ1 ZFAND3 PHOSPHO1 PPM1F PRPF8 HAUS6 MYO1C CTTN SIPA1L3 GZMH NSD1 IL10RA FRY KMT2D SLC35E1 CHD4 SMYD2 ASAH2 VEZF1 ASF1A PTPN23 CASK MAGEE1 ANPEP NTAQ1 NRIP1 CCNC RBX1 KATNIP PLVAP HOPX USP22 CYRIA MADD MAN1A1 PCSK6 ERICH6B MZT1 ARHGAP27 TLR9 OR3A3 SIPA1L1 PLEC SLC44A2 RHD KANSL1 MAML1 PNPLA8 ARAP3 GTF2H2C F13A1 STOM SETSIP IKZF3 ZMIZ2 POLR2J2 CMIP ANO6 STX11 MAX OTUD7B CLU ITPR1 EFEMP2 SMARCA4 SYT17 MTMR3 MYL9 ZBTB38 DYSF TMCC2 ACTN1 ZNF146 CXCL5 FANCA ZNF891 SPARCL1 AKAP12 STAU1 MT-ND3
